Paper: PMC7228005
Source: Rummagene, which extracts columns of genes from supplementary tables. Genes are given as human symbols even where the study used another organism, and not in the table's order.

Column: Data_Sheet_1.xlsx-Table_S2-Unnamed_4; Data_Sheet_1.xlsx-Table_S2-Unnamed_6
Caption: samples, and GSE8671 (Sabates-Bellver et al., 2007) with 32 normal and 32 tumor samples (**Supplementary Table S1**)  Click here for additional data file
Genes (64): TOP2A, UBE2C, DSCC1, PRC1, TPX2, RACGAP1, UBE2T, CEP55, CDKN3, NUF2, CCNB1, HELLS, CDK1, MCM4, ECT2, MAD2L1, TTK, ATAD2, MCM7, AURKA, NCAPG2, BUB1B, POLE2, CDCA5, KIF11, SPC25, KPNA2, SKA3, RFC4, PBK, MCM3, KIF14, CENPN, CCNA2, CHEK1, HMMR, NUSAP1, ERCC6L, CKAP2, NCAPG, CKS2, GINS1, STIL, KIF20A, KIF2C, KIF23, PRIM1, DLGAP5, ANLN, RAD51AP1, KIF18A, MCM2, MKI67, RRM2, ASPM, FANCI, KIF4A, CDC6, TRIP13, FEN1, OIP5, NDC80, RFC3, PTTG1

Column: Data_Sheet_1.xlsx-Table_S3-Unnamed_4; Data_Sheet_1.xlsx-Table_S3-Unnamed_6
Caption: samples, and GSE8671 (Sabates-Bellver et al., 2007) with 32 normal and 32 tumor samples (**Supplementary Table S1**)  Click here for additional data file
Genes (18): PUS7, BYSL, NOB1, ABCE1, RBM28, DCAF13, WDR12, DDX21, PNO1, RPP40, RAN, PRMT3, NOC3L, RCL1, RPF2, UTP14A, NPM1, MRTO4

Column: Data_Sheet_1.xlsx-Table_S4-Unnamed_1
Caption: samples, and GSE8671 (Sabates-Bellver et al., 2007) with 32 normal and 32 tumor samples (**Supplementary Table S1**)  Click here for additional data file
Genes (100): CXCL12, GUCA2A, INSL5, PTGDR, SST, NPY1R, DPT, MYH11, SCG2, CNN1, SCNN1B, B3GNT7, CLIC6, P2RY1, CLCA4, MT1X, SI, MFAP4, SLIT2, MYO1A, BDKRB1, MT1E, MGAT4A, KLF4, TAGLN, SRPX, NR5A2, CHRDL1, SULT1A1, CLDN5, SLC30A4, SLC30A10, CLIC5, CAVIN2, CA4, MS4A12, SLC26A3, GNA11, KRT20, STMN2, ADH1B, CLU, CHGB, GCG, SGK1, SLC1A1, SCNN1G, SGK2, PLP1, BMP2, VIPR1, CCL19, CD1D, MYLK, NEDD4L, HSD17B2, SLC4A4, NR3C2, CNNM2, MT1H, CD36, CCL28, OGN, CD79A, SLC17A4, MT1G, CLCN2, MT1F, LMOD1, MT2A, EFEMP1, AQP8, BEST4, ZG16, PYY, VIP, UGT2A3, FBLN2, ADH1C, ANK2, HSD11B2, KAT2B, SLC16A9, CHGA, ALPI, CXCL13, LPAR1, MFAP5, ANPEP, FABP4, PC, ABCG2, FBXO32, FBLN1, PCK1, GUCA2B, GCNT3, MT1M, EDN3, SPARCL1

Column: Data_Sheet_1.xlsx-Table_S5-Table_S5_Screened_15_hub_genes_with_potential_value_in_cancer_prognosis
Caption: samples, and GSE8671 (Sabates-Bellver et al., 2007) with 32 normal and 32 tumor samples (**Supplementary Table S1**)  Click here for additional data file
Genes (15): SCG2, HSD11B2, MGAT4A, STMN2, PC, KPNA2, AQP8, DDX21, SLC4A4, CCNB1, MFAP5, FABP4, TAGLN, SRPX, CNN1

Column: Data_Sheet_1.xlsx-Table_S6-Unnamed_1
Caption: samples, and GSE8671 (Sabates-Bellver et al., 2007) with 32 normal and 32 tumor samples (**Supplementary Table S1**)  Click here for additional data file
Genes (5): CNN1, PC, MFAP5, CCNB1, KPNA2
